Paper: PMC5726495
Gene lists read by software from the paper's tables and supplementary files (Rummagene). Names were converted to human gene symbols, whatever the organism studied; row order is not kept.

Column: v1.xml-Table_1-Gene_name
Genes (54): ESYT2, GIT1, RASA2, AKT1, MAPKAP1, FCHO2, HSP90AA1, MYO1G, AKT2, AP2A1, RASA3, ACAP1, GRAP2, DAB2, TEC, PDPK1, ACAP2, ARHGEF7, SLC27A4, EPS15, TIPE1, ARHGAP6, GAB3, TNFAIP8, CYTH2, MYO1E, TBC1D2B, DOCK5, PHLDB1, ELMO1, IPCEF1, DOCK8, PGAM5, FRMD4B, SNX9, CYTH3, SKAP2, RAP1GDS1, CYTH1, DOCK1, ELMO2, ADAP1, DOCK7, MYO1F, MYO1C, TBC1D24, GRTP1, DOCK2, APPL2, DAPP1, BTK, ARAP1, GAB2, GAB1
